Paper: PMC7792435
Source: Rummagene, which extracts columns of genes from supplementary tables. Genes are given as human symbols even where the study used another organism, and not in the table's order.

Column: CEJI-45-41516.nxml--Affected_gene
Caption: as though rare they are much more common than in general population [1, 9-12]. **Table 1**  Major recognized forms of severe congenital neutropenia and other conditions potentially associated with neutropenia and their associations with adaptive immunity defects ([1-6, 8])ELANEGFIWASHAX1AK2GATA2SLC37A4G6PC3TAZSBDSLYSTRAB27AAP3B1VPS45COH1C16ORF57DNM2MAPBPIPRMRPCXCR4CD40LNot determinedBTKContiguous 22q11 deletion
Genes (18): AK2, AP3B1, BTK, CD40LG, CXCR4, DNM2, ELANE, G6PC3, GATA2, HAX1, LAMTOR2, LYST, RAB27A, SBDS, SLC37A4, VPS13B, VPS45, WAS
